Source: Rummagene, which extracts columns of genes from supplementary tables. Genes are given as human symbols even where the study used another organism, and not in the table's order.

Genes (7): AKT2, SMO, CIC, KMT2D, USP9X, MYH9, NOTCH1
Column: CAS-113-229.nxml--Primary_lesion
Caption: was performed using the Oncomine™ Tumor Mutation Load Assay (Thermo Fisher Scientific, Inc). Table **4**  Frequency of gene mutations in primary and liver metastasesMutation frequency (%)KRASAPCTP53ADGRA2LRP1BRNF213SMAD4TAF1LAMER1ARID1ABCL9CREBBPERCC1FN1KDRPBX1PKHD1SAMD9AFF3AKAP9

Genes (8): CREBBP, AKAP9, ARID1A, AFF3, SAMD9, PKHD1, PBX1, BCL9
Column: CAS-113-229.nxml--Unnamed_3

Paper: PMC8748253
